Paper: PMC9012802
Source: Rummagene, which extracts columns of genes from supplementary tables. Genes are given as human symbols even where the study used another organism, and not in the table's order.

Column: 41419_2022_Article_4796.nxml--Unnamed_0
Caption: xenograft model for lung metastasis of mice were stable during metastasis. In this model, Hepa**1**  Expression of RTKs in carcinoma tissueGENE****EGFR****METAXL*DDR1EPHA1****EPHA2EPHA3EPHA4EPHA5EPHB1EPHB2EPHB3****EPHB4EPHB6**ERBB2ERBB3ERBB4****FGFR1FGFR2FGFR3****FGFR4FLT1FLT3FLT4IGF1RIGF2RINSRKDRMCSFRMST1RMUSKNGFRPDGFRAPDGFRBRETROR1ROR2***RYKTIE1
Genes (29): KDR RET IGF2R INSR FGFR3 AXL EPHA5 ROR1 PDGFRA MST1R EPHA4 EPHA3 EPHB3 NGFR ERBB4 FLT1 EPHB2 PDGFRB MUSK TIE1 EPHB6 EPHA1 FLT3 FLT4 IGF1R EPHB1 FGFR2 ERBB3 ROR2

Column: 41419_2022_4796_MOESM4_ESM.docx-0-Unnamed_0
Caption: Supplemental Table 2
Genes (38): ERBB3 MUSK RET FLT4 EPHA2 FLT1 EGFR MET IGF2R IGF1R PDGFRB EPHA1 EPHA4 FGFR2 TIE1 PDGFRA DDR1 RYK EPHB2 ERBB2 EPHB1 EPHB4 EPHB6 KDR EPHA3 ERBB4 EPHB3 INSR FGFR4 FGFR3 MST1R ROR1 EPHA5 AXL FLT3 FGFR1 NGFR ROR2
